Source: Rummagene, which extracts columns of genes from supplementary tables. Genes are given as human symbols even where the study used another organism, and not in the table's order.

Genes (77): KRT13, POMT2, CPSF7, KRT76, KLC4, ATP2B2, HSPG2, FLT1, TIMP3, CCNT1, TNRC6B, KRT6B, KCNQ1, VSTM2L, PABPC3, DCLK3, CUL9, ZBTB40, CAMSAP2, DNAH12, LRRTM2, KCNK3, HERC1, HADHB, CACNA1F, MAP1B, ZYG11B, GRAMD4, PKD1, DUSP3, SMG1, ADGRL1, JAK3, ADAMTSL2, MRPL21, MECOM, NID2, PCDH7, SLC4A3, EBF2, NMD3, CACNB3, PHIP, GALNT2, DYRK1A, KCNF1, TCFL5, ARHGEF25, OPRK1, PUS10, NUCLEOLIN, GATA2, KRT71, PHKG2, TNN, CELSR2, PRDM16, KCNH3, ORAI3, EFEMP2, ABCC12, CSMD2, CHRNA4, SCN5A, BBC3, MAPKAP1, DCC, LRCH4, SIX4, PABPC1, FURIN, SPMIP8, SSBP2, TRPM7, FOXA2, KRT36, PCNX3
Column: 41598_2024_Article_74748.nxml-Table_4-Gene_names

Genes (101): MYO1F, PKD1, LRRTM2, EBF2, PLCL2, PABPC3, BBC3, HIVEP3, FAM120A, ZBTB40, SMG1, OPRK1, SCN5A, DYRK1A, PRUNE2, LIN7C, KRT6B, DCLK3, TNRC6B, KLC4, TCF15, PRDM16, NUCLEOLIN, ITGAV, MLLT3, SLC9A8, CCNT1, ARHGEF25, TCFL5, PTPRS, KRT13, GPR137, MRPL21, CEP170, CACNB3, KRT36, CPSF7, FURIN, DSCAML1, GRAMD4, LRCH4, SLC4A3, CSMD2, SSBP2, CNTN4, ATP2B2, TIMP3, KCNF1, NDRG1, TLN2, TNN, KCNK3, GALNT2, SIX4, EFEMP2, POMT2, GATA2, KRT76, KCNQ1, HERC1, ZYG11B, PHKG2, PHIP, ORAI3, DCC, DNAH12, PUS10, ADAMTSL2, MECOM, NMD3, CCDC102A, PKHD1L1, TRPM7, KCNH3, MAP1B, NID2, KRT71, SPMIP8, PCDH7, KERA, FOXA2, VSTM2L, RAB6D, JAK3, CAMSAP2, FLT1, EYA4, CHRNA4, HADHB, ABCC12, HSPG2, MAPKAP1, PIK3C2B, CACNA1F, CSMD3, CUL9, ADGRL1, CELSR2, PABPC1, DUSP3, PCNX3
Column: 41598_2024_74748_MOESM1_ESM.xlsx-shared_mutated_genes-HUMAN_GENE_ID; 41598_2024_74748_MOESM1_ESM.xlsx-shared_mutated_genes-HUMAN_GENE_NAME; 41598_2024_74748_MOESM1_ESM.xlsx-with_gene_functions-HUMAN_GENE_NAME

Genes (95): POMT2, PRUNE2, NMD3, ABHD16A, TNN, ZBTB40, CAMSAP2, PIK3C2B, DSCAML1, DCC, JAK3, KCNK3, CHRNA4, CUL9, HES4, CACNB3, SMG1, PABPC1, KRT76, VSTM2L, HSPG2, DYRK1A, ADGRL1, CSMD3, EYA4, SCN5A, CACNA1F, PKD1, GRAMD4, MRPL21, TNRC6B, PHIP, FAM120A, OPRK1, ITGAV, ABCC12, SLC4A3, SSBP2, CSMD2, FURIN, KCNH3, NUCLEOLIN, TLN2, ADAMTSL2, PCNX3, TIMP3, EBF2, PHKG2, KERA, CCDC102A, PKHD1L1, SIX4, KCNQ1, BAD, PCDH7, SLC9A8, FOXA2, CUL7, GATA2, MECOM, MAPKAP1, MLLT3, HERC1, ATP2B2, MAP1B, HIVEP3, CCNT1, CNTN4, ORAI3, PLCL2, NDRG1, LRRTM2, TCF15, KRT13, TRPM7, PUS10, PRDM16, KRT71, CPSF7, EFEMP2, KRT5, PTPRS, MYO1F, LRCH4, KRT36, CELSR2, CEP170, GALNT2, SPMIP8, KCNF1, CCDC34, DUSP3, FLT1, TCFL5, DCLK3
Column: 41598_2024_74748_MOESM1_ESM.xlsx-shared_mutated_genes-DOG_GENE_NAME; 41598_2024_74748_MOESM1_ESM.xlsx-with_gene_functions-DOG_GENE_NAME

Paper: PMC11480479
